Gene lists read by software from the paper's tables and supplementary files (Rummagene). Names were converted to human gene symbols, whatever the organism studied; row order is not kept.

Genes (1261): ABCC1 ABCE1 ABCF2 ABI3 ABRACL ABTB3 ACOT7 ACP5 ACSF3 ACSL4 ACTG1 ACTN1 ACTN4 ADAM10 ADAM17 ADAM19 ADD3 ADISSP ADORA2A ADRM1 ADTRP AFF1 AFF3 AFG2A AGFG1 AGMAT AGO2 AGPAT5 AGTPBP1 AHCY AHCYL2 AHI1 AHR AIM2 AIMP2 AK2 AK6 AKAP11 AKT3 ALG3 ALYREF ANK3 ANKH ANKRD13A ANKRD28 ANKRD36 ANKRD44 ANKRD55 ANTXR2 ANXA1 ANXA2 ANXA5 AOPEP AP1G1 AP1S1 APEX1 APOBEC3C APOL6 ARB2A ARF6 ARHGAP10 ARHGAP15 ARHGAP26 ARHGAP35 ARID1B ARID2 ARL15 ARL3 ARL6IP5 ARMCX6 ARMH1 ARMH3 ARPC1B ARPC5 ARPP19 ARSG ASAP1 ASB2 ASCC3 ASCL2 ASMTL ASXL2 ATAD2B ATF6 ATG5 ATG7 ATIC ATOSA ATOX1 ATP13A3 ATP1B1 ATP1B3 ATP2A3 ATP2B4 ATP5MC3 ATP6V0D1 ATP6V1D ATP8A1 ATP9B ATXN1 ATXN7 ATXN7L1 AUH AVL9 AZIN1 B4GALT1 BACC1 BACH1 BACH2 BAG1 BAK1 BATF BAX BAZ2B BBLN BBS9 BCAS3 BCAS4 BCAT1 BCL10 BCL2 BCL2A1 BCL2L1 BCL3 BCL6 BCL9L BEX3 BIRC3 BLK BLM BLTP1 BMAL1 BOLA3 BOP1 BTBD9 BTLA BTRC BZW2 C1QBP C1orf162 C2CD3 C8orf33 CA5B CACYBP CADM1 CALR CAMK2D CAMK4 CAMKMT CARD16 CARHSP1 CARS1 CASD1 CASK CASP1 CASP6 CASP8 CATSPERB CBFA2T2 CBLB CBX6 CCDC124 CCDC141 CCDC50 CCDC6 CCDC7 CCDC71L CCND2 CCR4 CCR6 CCT2 CCT3 CCT5 CCT6A CCT7 CCT8 CD151 CD200 CD38 CD40LG CD52 CD55 CD58 CD59 CD63 CD74 CD79A CD79B CD81 CD82 CD84 CD8B CDC14A CDHR3 CDIP1 CDK17 CDK19 CDK2AP2 CDK4 CDK5R1 CDK6 CDKAL1 CDKL2 CDKN2A CDYL CEBPA CENATAC CEP128 CEP192 CEP85L CERK CERS6 CERT1 CH25H CHCHD1 CHCHD5 CHD7 CHI3L2 CHID1 CHST11 CHST12 CIAO2A CISH CKLF CKS2 CLASP1 CLDND1 CLINT1 CLSTN1 CMIP CMTM3 CMTM6 CMTM8 CNIH1 CNN2 CNOT6L COA3 COG5 COL5A3 COMMD10 COMMD5 COP1 COPRS CORO1B COTL1 COX10 COX20 COX5A CPA5 CPM CPNE2 CPQ CPT1A CRADD CREBBP CRY1 CSF1 CSGALNACT1 CSGALNACT2 CSNK1G1 CSNK1G3 CST7 CSTB CTDSPL2 CTLA4 CTPS1 CTSA CTSC CUX1 CXCL13 CXCR5 CXCR6 CXXC5 CYC1 CYTH1 DAB1 DCAF13 DCTPP1 DCUN1D5 DDX10 DDX21 DDX39A DENND1A DENND1B DENND4A DGKH DGLUCY DHRS7 DIAPH2 DIP2A DIP2B DISC1 DKC1 DNLZ DNPEP DNPH1 DOCK10 DOCK11 DOCK2 DOCK9 DOP1A DPM2 DPP3 DPYD DTHD1 DTNB DTYMK DUSP10 DUSP16 DUSP2 DUSP23 DUSP4 DUSP5 DUSP6 DYM DYNLT2B DYRK1A DZIP3 E2F3 EBNA1BP2 ECHS1 ECI2 EEF1E1 EFHD2 EGR2 EIF2AK3 EIF2S1 EIF3I EIF4A1 EIF4G1 EIF4G3 EIF5A EIF5B EIF6 ELAPOR1 ELMO1 EMC8 EMC9 EMG1 EMP3 ENO1 ENOX2 EPC2 EPSTI1 ERC1 ERGIC1 ESYT1 ETHE1 ETV6 EVI2A EVI5 EXOC4 EXOC6B EXOSC4 EXOSC5 EXT1 F2R F5 FABP5 FAF1 FAM110A FAM174B FAM184A FAM43A FAM53B FARS2 FARSA FARSB FAS FBL FBLN7 FBXL17 FBXO32 FBXW11 FBXW7 FCHSD2 FGFR2 FHIP2A FHL3 FIRRM FKBP11 FKBP2 FKBP4 FKBP5 FLT3LG FNDC3A FOSB FOXB1 FOXN3 FOXO1 FOXP3 FRMD4A FRMD4B FTO FURIN FUT8 FXN FZD3 G3BP1 G3BP2 GABPB1 GADD45A GADD45B GADD45G GALNT1 GALNT10 GALNT2 GAPDH GAR1 GART GATAD2B GBF1 GBP1 GBP2 GBP4 GBP5 GCNT1 GFOD1 GFUS GGCT GK GLCCI1 GLIS3 GLRX GLRX3 GLS GLUD1 GMDS GNAQ GNG4 GNL2 GNL3 GNPDA1 GOLGA8B GPATCH4 GPCPD1 GPHN GPR25 GPR68 GRAMD1B GRAMD2B GRK5 GRWD1 GSDMD GSE1 GSK3B GSTP1 GTF3C6 GTPBP4 GYG1 GZMM H2AJ H2AZ1 HAL HCST HDAC2 HDAC4 HDAC7 HDDC2 HDHD5 HDIP1 HECTD4 HERPUD1 HES4 HIBCH HIF1A HINT2 HIP1 HIPK2 HIVEP1 HIVEP2 HIVEP3 HLA-DMA HLA-DPA1 HLA-DPB1 HLA-DRA HMBOX1 HMGA1 HMGN3 HNRNPAB HOOK2 HPCAL1 HRAS HS2ST1 HS3ST3B1 HSP90AB1 HSPA1A HSPA8 HSPBP1 HSPD1 HSPE1 ICA1 ID2 ID3 IDH2 IER5 IFI27L2 IFI35 IFI6 IFITM2 IFRD2 IGFBP4 IGFLR1 IKBKB IKZF2 IKZF3 IL10 IL10RA IL12RB1 IL18R1 IL1R1 IL1R2 IL21 IL21R IL2RA IL2RB IL32 IL6R IL6ST IL7R ILF2 IMMP2L IMP4 IMPDH2 INPP1 INPP4B INPP5D INPP5F INSIG1 INVS IPCEF1 IQGAP1 IQGAP2 IRAG2 IRF1 IRF4 ISG15 ISG20 ISOC2 ITGA6 ITGAE ITGAV ITGB8 ITM2A ITPR1 ITPR2 JARID2 JAZF1 JMJD1C JMY JUN KANSL1 KAT2B KDM2B KDM4A KDM4C KDM5B KDM6A KDM6B KDM7A KDSR KIAA0319L KIF21A KLF12 KLF2 KLHL2 KLHL42 KLRB1 KMT2C KPNA2 KSR2 LAG3 LBH LCOR LDHA LDLRAD4 LFNG LGALS3 LGMN LIMA1 LIMS2 LMAN1 LPP LRBA LRCH1 LRIG1 LRRC59 LRRC8B LTA LTV1 LY6E LY75 LYAR LYRM4 LYST MAF MAGEF1 MAGEH1 MAML2 MAN1A1 MAN1C1 MAN2A1 MAP2K3 MAP2K5 MAP3K1 MAP3K5 MAP3K8 MAP4 MAP4K4 MAPK3 MAPKAP1 MARCHF3 MARCHF6 MAST4 MAT2A MBD5 MBNL1 MBNL2 MBOAT1 MCC MCF2L2 MCM6 MCM7 MCRIP2 MDFIC MED13 MED13L MEF2D METRN METTL15 MFHAS1 MGAT5 MIB1 MIB2 MICAL2 MIF MIX23 MLLT3 MLST8 MOSPD3 MPP7 MPST MRPL10 MRPL11 MRPL12 MRPL15 MRPL17 MRPL24 MRPL28 MRPL3 MRPL36 MRPL37 MRPL4 MRPL52 MRPS12 MRPS17 MRPS2 MRPS23 MRPS35 MRPS7 MRTFA MRTFB MRTO4 MSH3 MSI2 MSL2 MT1E MT1F MTFP1 MTHFD1L MTHFD2 MTMR3 MTSS1 MX1 MXD4 MYC MYL6 MYL6B MYO5A MYO6 MYO9B N4BP1 NAB1 NAMPT NAP1L4 NAT10 NBAS NCALD NCLN NCOA2 NCOA3 NCOA7 NDFIP2 NDUFAB1 NDUFAF4 NDUFAF8 NDUFB2 NDUFS2 NEDD9 NEK7 NELL2 NETO2 NFAT5 NFATC1 NFIA NFKBIZ NHP2 NIBAN1 NIFK NINJ1 NINJ2 NLK NMB NME1 NME2 NOB1 NOL10 NOLC1 NOP14 NOP16 NOP2 NOP56 NPC1 NPDC1 NPIPB4 NPIPB5 NPM1 NPM3 NR2C2AP NR3C1 NR3C2 NSF NUCB2 NUCLEOLIN NUDT16 NUDT7 NUTF2 OAS1 ODC1 OGDH ORMDL3 OSBPL3 OSBPL8 P2RX5 P2RY8 PA2G4 PACS1 PAG1 PAICS PAK1IP1 PAM PARP14 PARP15 PATJ PBX3 PBXIP1 PCBD1 PCBP3 PCED1B PCNA PCNX1 PCNX2 PDCD1 PDCD11 PDCD5 PDCD6 PDE3B PDE4B PDE4D PDHA1 PDIA6 PDSS2 PDXK PDZD11 PEAK1 PELI1 PEMT PES1 PFDN4 PFKL PFN1 PGAM1 PGD PGLS PHACTR2 PHB1 PHEX PHF21A PHF6 PHKB PHPT1 PHTF1 PHTF2 PICALM PIK3C2A PIK3R5 PIM2 PIM3 PINX1 PIP4K2A PITPNM1 PITPNM2 PKIA PKM PKP4 PLAC8 PLCL1 PLCL2 PLEKHA2 PLEKHA3 PLSCR3 PMAIP1 PMVK PNO1 POLD2 POLR1C POLR2H POMP POMT1 PON2 POU2AF1 POU2F1 POU2F2 POU3F1 PPA1 PPAN PPIA PPIL1 PPM1M PPP1CC PPP1R14B PPP1R16B PPP3CA PPP6R2 PRDM1 PRDX1 PRDX4 PRDX5 PRELID1 PRIM2 PRKAR1B PRKCA PRKCB PRKCH PRKRA PRMT1 PRNP PSEN1 PSMA2 PSMA6 PSMA7 PSMB5 PSMB6 PSMC3 PSME4 PSMG1 PTMS PTPN11 PTPN13 PTPN14 PTPN22 PTPRJ PTPRM PTPRN2 PTTG1 PUM3 PYCARD PYM1 QTMAN QTRT1 RAB11FIP1 RAB27A RAB37 RAD23B RAD51B RALGAPA2 RALGDS RAN RANBP1 RANBP9 RAP1GDS1 RAP2B RAPGEF1 RAPGEF2 RASA1 RASA3 RASGRF2 RASGRP1 RASGRP2 RBFA RBM33 RBPJ RCOR1 RDH10 RDX REEP3 REEP5 REL RELB RERE REXO2 RFFL RFX3 RFX7 RGS1 RGS3 RGS6 RHOC RIC1 RILPL2 RIPOR2 RNF144A RNF19A RNF213 RNF38 RNGTT ROMO1 RORA RPA1 RPA3 RPF2 RPL22L1 RPS27L RPS6KA2 RPS6KA5 RPTOR RRAS2 RREB1 RRP1 RRP15 RRP7A RRP9 RRS1 RTKN2 RTP5 RUNX1 RUNX2 RUNX3 RUVBL1 RUVBL2 S100A4 S1PR1 SAE1 SAMD12 SAMD9 SAMD9L SAMHD1 SAMM50 SAMSN1 SARDH SCFD2 SCGB3A1 SCMH1 SCML1 SCML4 SCO2 SDF2L1 SEC11C SEC14L1 SECISBP2L SEH1L SELENON SELENOW SELPLG SEPHS2 SEPTIN11 SERBP1 SERINC3 SERINC5 SERPINB1 SESN1 SESN3 SFMBT1 SFMBT2 SFXN4 SGMS1 SGPP2 SGTB SH2D1A SH2D2A SH3TC1 SHMT2 SIAH2 SIGMAR1 SIK3 SIPA1L1 SKAP1 SLA SLA2 SLAMF1 SLC12A6 SLC1A5 SLC25A46 SLC25A5 SLC35B1 SLC39A11 SLC39A4 SLC3A2 SLC43A3 SLC4A7 SLC7A10 SLC9A9 SLFN12L SLIRP SLX9 SMAD1 SMAD3 SMC4 SMCO4 SMG6 SMS SMURF1 SMYD3 SNAP23 SNAP47 SNRPA SNRPB SNRPD1 SNRPE SNRPF SNRPG SNX13 SNX29 SNX6 SNX9 SOCS1 SOD1 SORL1 SOX4 SPATS2L SPCS2 SPPL2A SPPL3 SPSB1 SREBF2 SRGN SRM SRPRB SRSF2 ST6GAL1 ST8SIA1 ST8SIA4 STAM STAMBP STAT2 STIM1 STING1 STIP1 STK10 STK38 STK39 STMN1 STN1 STOML2 STRN3 STX11 STXBP5 SUCLG2 SUCO SUMF1 SUPT4H1 SUSD6 SYNCRIP SYNE2 SYNGR2 SYNJ1 SYT11 SYTL2 TAB2 TAF12 TANK TARS1 TBC1D1 TBC1D14 TBC1D22A TBC1D4 TBC1D5 TBL1X TBL1XR1 TCAF2 TCF12 TCF20 TCP1 TENT5C TET2 TET3 TFB2M TFCP2 TFDP1 TFDP2 TFRC TGIF1 THADA THEM4 THEMIS THOC6 TIAM1 TIFA TIGIT TIMCC TIMM10 TIMM13 TIMM23 TIMM50 TIMM8B TIMP1 TIPARP TKT TLK1 TMA16 TMCC1 TMEM117 TMEM131 TMEM131L TMEM135 TMEM147 TMEM205 TMEM208 TMEM256 TMEM60 TMEM65 TMEM70 TNFRSF18 TNFRSF1B TNFRSF4 TNIK TNIP3 TNKS TOMM22 TOMM40 TOMM5 TOX TOX2 TPD52 TPD52L2 TPI1 TPM4 TPP1 TPST2 TRAF3 TRAP1 TRAPPC9 TRERF1 TRIB1 TRIB2 TRIM8 TRMT1 TRPC4AP TRPS1 TRUB2 TSC22D1 TSFM TSHR TSHZ2 TSPAN5 TSR1 TTC39B TTF2 TTLL5 TTN TUBA1B TUBA1C TUBB TUBB4B TUFM TULP4 TVP23C TXK TXLNB TXN TXN2 TXNDC11 TXNDC17 TYMP UBALD2 UBAP1 UBASH3B UBE2E3 UBE2H UBE4B UBL7 UBR3 UBR5 UCP2 UGCG UGP2 ULK4 UMAD1 UQCRC2 USP15 USP24 USP25 USP32 USP48 USP9X UST UTP11 UTP14A UTP20 UTP4 UTRN UTY VAV3 VDAC1 VIM VOPP1 VPS13B VPS13C VPS13D VPS25 VPS54 VSIR VTI1A VWA8 WARS1 WDFY1 WDFY2 WDR12 WDR18 WDR43 WDR46 WDR7 WDR77 WDR83OS WNK1 WSB2 WWOX XBP1 XKR6 XPR1 XXYLT1 XYLT1 YARS1 YBX1 YPEL2 YWHAH YWHAQ ZBTB20 ZBTB38 ZC2HC1A ZC3H12D ZCCHC7 ZDBF2 ZDHHC24 ZEB1 ZFAND3 ZFP36L1 ZFP91 ZHX2 ZMYND8 ZNF10 ZNF267 ZNF281 ZNF407 ZNF410 ZNF580 ZNF593 ZNRD2 ZNRF2 ZSWIM6 ZZEF1
Column: DataSheet1.xlsx-SupFig3_DEG_markers-Unnamed_6

Paper: PMC13690733
